Paper: PMC12714811
Source: Rummagene, which extracts columns of genes from supplementary tables. Genes are given as human symbols even where the study used another organism, and not in the table's order.

Column: 12012_2025_10080_MOESM1_ESM.docx-0-Protein_interaction_with_FTO
Genes (439): ABCC1, ACADSB, ACO1, ACSF2, ACSL1, ACSL3, ACSL4, ACVR1B, ADAM23, ADGRF5, AEBP2, AGPAT3, AGPS, AHR, ALKBH5, ALOX12, ALOX12B, ALOX15, ALOX15B, ALOX5, ALOXE3, AMBRA1, AMER1, AMFR, AMN, ANO1, ANO6, AOC1, APOL3, APP, AQP3, AQP5, AQP8, ARMC5, ASL, ATF3, ATF4, ATG13, ATG16L1, ATG3, ATG4D, ATG5, ATG7, ATM, ATP2B3, ATP5MC3, BACH1, BACH2, BAP1, BAX, BCL6, BECN1, BID, BRCA1, BRD4, BRD7, BRPF1, BSG, CARM1, CARS1, CASP3, CAV1, CAVIN1, CBX5, CCDC6, CD36, CD38, CD74, CD82, CDC27, CDCA3, CDKN2A, CDO1, CFL1, CGAS, CHAC1, CHP1, CIRBP, CLTRN, COMMD10, COX4I2, COX7A1, CPEB1, CRYAB, CS, CTSB, CX3CL1, CXCL10, CYB5R1, CYBB, CYGB, CYP4F8, DCAF7, DDIT4, DDR2, DDX5, DHODH, DLD, DNAJB6, DPEP1, DPP4, DUOX1, DUOX2, DYRK1A, E2F1, E2F2, E2F3, EBF3, EDN1, EGFR, EGLN2, EGR1, EHMT2, EIF2AK2, EIF4E, ELAVL1, ELOVL5, EMC2, EMP1, EP300, EPAS1, EPHA2, EPHA4, ERN1, ETHE1, FABP4, FADS1, FADS2, FAR1, FBXO31, FBXW7, FDX1, FLRT2, FLT3, FMO1, FOSL1, FOXN4, FOXO3, FOXO4, FSCN1, FTH1, FUNDC1, FUNDC2, G3BP1, G6PD, GABARAPL1, GABARAPL2, GAS1, GDF15, GFPT1, GJA1, GLS2, GMFB, GOT1, GPAT4, GRIA3, GSK3B, GSTZ1, H3C1, H3C10, H3C11, H3C12, H3C13, H3C14, H3C15, H3C2, H3C3, H3C4, H3C6, H3C7, H3C8, HBP1, HDAC3, HDAC6, HDDC3, HDLBP, HECTD3, HECW1, HERPUD1, HIF1A, HILPDA, HMGB1, HMGB2, HMGCL, HMOX1, HNF4A, HOXD10, HPCAL1, HRAS, HSDL2, HSP90AA1, ICA1, IDH1, IDO1, IFI35, IFNA1, IFNA2, IFNA21, IFNA5, IGFBP7, IL1B, IL6, INTS2, IREB2, IRF1, IRF7, IRF8, IRF9, ITPR1, ITPR2, ITPR3, KDM1A, KDM5A, KDM5C, KDM6B, KEAP1, KLF11, KLF2, KLF6, KMT2B, KMT2D, KRAS, LACTB, LCN2, LGMN, LIFR, LIG3, LIN28A, LONP1, LOX, LPCAT3, LPIN1, LYRM1, MALT1, MAP1LC3A, MAP3K11, MAP3K14, MAPK1, MAPK14, MAPK3, MAPK8, MAPK9, MAT1A, MBOAT7, MCOLN1, MCU, MDM2, MDM4, MEN1, METTL1, METTL14, METTL3, MFN2, MIB1, MIB2, MICU1, MIOX, MLLT1, MMD, MPO, MTCH1, MTDH, MTOR, MYB, MYCN, NCOA4, NDRG1, NEDD4L, NFE2L2, NHLRC1, NLRP3, NOX1, NOX3, NOX5, NR1D1, NR1D2, NR2F2, NRAS, NTRK2, NUAK2, NUP62, ORMDL3, OSBPL9, P2RX7, P4HB, PADI4, PANX1, PAQR3, PCDHB14, PDE4A, PDE4B, PDE4C, PDE4D, PDIA2, PEBP1, PER1, PER2, PEX10, PEX12, PEX2, PEX3, PEX6, PGD, PGRMC1, PHF21A, PHKG2, PIAS3, PIEZO1, PIK3CA, PIM3, POMC, POR, PPARG, PPM1K, PPP2R2B, PRDX3, PRKAA1, PRKAA2, PRKCA, PRKCB, PRKD1, PTBP1, PTEN, PTGES2, PTGS2, PTPN11, PTPN6, QSOX1, RAPGEF3, RB1CC1, RBM3, RBMS1, REST, RND1, RPL8, RRAD, RRM1, RRM2, RUNX3, SAT1, SCARA5, SCP2, SEC24B, SETD7, SHARPIN, SIRT1, SIRT3, SIRT6, SLAMF8, SLC11A2, SLC1A5, SLC25A28, SLC25A37, SLC27A5, SLC38A1, SLC39A14, SLC39A7, SLC39A8, SLC6A14, SLC7A11, SMAD4, SMAD7, SMARCB1, SMG9, SMPD1, SMURF2, SNCA, SND1, SNX3, SNX4, SNX5, SOCS1, SOCS2, SOD1, SOX10, SOX15, SOX8, SP1, SPATA2, SPHK1, SQSTM1, SSBP1, STAT3, STEAP1, STING1, TBK1, TBX2, TF, TFR2, TFRC, TGFB1, TGFB2, TGFBR1, TIMM9, TIMP1, TIPE2, TLR4, TMEM164, TNF, TNFAIP1, TNFAIP3, TOR2A, TP53, TRIM16, TRIM21, TRIM26, TRIM3, TRIM44, TRIM46, TRIM59, TRPM7, TSC1, TTPA, TUG1, TXNIP, UHRF1, ULK1, ULK2, USP11, USP14, USP24, USP7, VDAC1, VDAC2, WIPI1, WIPI2, WNT5A, WTAP, WWTR1, YAP1, YTHDC1, YTHDC2, YTHDF2, YY1, YY1AP1, YY2, ZEB1, ZNF8, ZRANB1
